Paper: PMC11530610 (part 2 of 5)
Gene lists read by software from the paper's tables and supplementary files (Rummagene). Names were converted to human gene symbols, whatever the organism studied; row order is not kept.

Column: mmc3.xlsx-WGCNA-HERC3
Genes (15): CAMK2N2 CEP57 CHP2 CHPF COA8 CYP4F3 DENND4B DYSF EIF2B5 GCSAML GEMIN6 NAF1 SLAMF9 STAT4 THAP6

Column: mmc3.xlsx-WGCNA-PDLIM5
Genes (15): CAPNS2 CNOT6L CRTC2 CYS1 DNAJB11 FAT1 HAMP HTR2B ITLN1 LOXL3 MORN2 NABP1 NLRX1 POLR2H SNRPN

Column: mmc3.xlsx-WGCNA-BMPR1B
Genes (15): COX7A2L CYP2A6 FAM124B ICE1 ITLN2 LIN54 LPP MRPL19 NUCLEOLIN NUP210L OSR1 PLLP RFC4 TJP1 WNT5B

Column: mmc3.xlsx-WGCNA-ARHGEF38
Genes (15): CAPG CDH3 CRIPT CYP2A7 DOCK10 EIF4E KLF13 LENEP MED10 RAB17 RHOB TMEM44 TOMM40L TSPAN9 XXYLT1

Column: mmc3.xlsx-WGCNA-PLA2G12A
Genes (15): APOD ASPDH CCL20 CLMB DCST2 GDF7 MTRR OTUD7A PPHLN1 RAMP1 SDHC SPTBN1 TNK2 TRMT10A VAMP5

Column: mmc3.xlsx-WGCNA-UGT8
Genes (15): DCST1 DNAJB14 FCRLB FYTTD1 GGT6 HAO1 LDAH MYO10 RNPEPL1 RPS27A SERF2 SP110 SPRYD3 ST3GAL5 WDR53

Column: mmc3.xlsx-WGCNA-TRAM1L1
Genes (15): C1orf226 CDK2 CEP19 EMILIN1 GSTCD KRTCAP2 MAL MTIF2 MYL5 NIPBL PCK1 PIGBOS1 PPP1R7 SLC52A1 SP140

Column: mmc3.xlsx-WGCNA-METTL14
Genes (15): CFAP36 CHRNA4 CPLANE1 DNAAF4 GAK HDLBP KCNIP3 RGS4 RUBCN SEC24B SOX15 SP140L SUOX TRIM46 ZNF512

Column: mmc3.xlsx-WGCNA-MAML3
Genes (15): ADRA2B CCT4 FAM241A NR5A2 NTN1 PRIM1 RICTOR RPS27L SERPIND1 SLC4A1AP SP100 TACC3 THAP4 THBS3 TMEM175

Column: mmc3.xlsx-WGCNA-ELMOD2
Genes (15): ALDH3A1 AP1AR ARID5A BDP1 COMMD1 DDX59 DGKQ DTYMK GPR55 KHDC4 NEMP1 NSD2 PCARE TM2D3 UPB1

Column: mmc3.xlsx-WGCNA-SLC10A7
Genes (15): BBS7 BGLAP CDIP1 CLIP4 CTBP1 ELF3 EOMES FAM169A FOXN1 KANSL3 LYAR RAP1B TADA3 TMEM17 TMPRSS6

Column: mmc3.xlsx-WGCNA-MAP9
Genes (15): ANKRD50 ARL8A CMTM7 FER1L5 JAGN1 MAEA MCHR1 MDH1 NMU NUP107 PAQR6 RHBDL3 SMIM22 SRD5A2 ZBED3

Column: mmc3.xlsx-WGCNA-GUCY1A1
Genes (15): CCR4 CNOT2 EPHA5 FAM178B FAM53A GOLT1A IL17RC ITGA3 KCNJ10 LARP1B LTBP1 PDXDC1 PNPLA3 RASA1 SPRED2

Column: mmc3.xlsx-WGCNA-SMIM31
Genes (15): ACSF2 APC BTC CRIM1 CX3CR1 E2F7 FAHD2B KCNJ9 NAA15 NELFA NOMO2 PFKFB1 PLEKHA6 PNO1 PRRT3

Column: mmc3.xlsx-WGCNA-APELA
Genes (15): ABCC3 C2orf15 CCR8 CEP83 CLDN2 DCAF8 DSTYK FEZ2 FNIP1 NICOL1 PARM1 PPP3R1 RAB33B RPS15A SEC13

Column: mmc3.xlsx-WGCNA-TMEM192
Genes (14): ANTXR2 CCR9 CDR2 GAS2L3 NFU1 NPAS2 NR2C2 PEX19 RAD50 SCPEP1 SLC60A1 TNIP2 USP38 VIT

Column: mmc3.xlsx-WGCNA-MSMO1
Genes (14): AFF4 CDC42EP3 COPA CXCR6 EIF3C ELK4 IL33R NEK10 PRKG2 SLC16A5 SLC75A1 SMARCA5 SNRNP27 TDG

Column: mmc3.xlsx-WGCNA-SH3RF1
Genes (14): ABCE1 ALDOA BRCA2 DDX46 GALM HPSE IL18R1 ITGB4 NCSTN SLC41A1 SLC4A7 SNRPG STX18 XCR1

Column: mmc3.xlsx-WGCNA-GALNT7
Genes (14): BORA CCR1 CTSE FAM53C MRPS9 NHLH1 NKX6-1 RNF40 SLC8A1 ST6GALNAC2 TIMCC TMEM184C USO1 ZNF860

Column: mmc3.xlsx-WGCNA-TRAPPC11
Genes (14): C4orf46 CCR2 DYRK3 ELP6 HAAO HSPA6 KDM3B LAMP1 MAPK10 PAQR3 SH3RF3 TPRKB VKORC1 ZNF750

Column: mmc3.xlsx-WGCNA-CFAP97
Genes (14): BOLA3 C5orf22 CCR5 DUSP12 HNRNPD L3MBTL4 LRP10 MAPKAPK2 MT1X SHISA5 SPP1 SRA1 TMEM37 ZFP36L2

Column: mmc3.xlsx-WGCNA-SNX25
Genes (14): ADH5 BAZ1A CCRL2 CHST9 EPAS1 FCAMR GYPC HSD17B7 MTHFD2 MTMR12 PCDHGB1 SEC31A SF3B3 UQCRC1

Column: mmc3.xlsx-WGCNA-IRX4
Genes (13): ALDH9A1 C1orf74 CAMP CENPE CFDP1 CYP27C1 DCTN1 DSC3 MBIP PCDHGA4 RHOQ TIGD2 ZFR

Column: mmc3.xlsx-WGCNA-CTNND2
Genes (14): DSG3 ELOVL6 FANCM GABARAPL2 MPZL1 MYO7B NDUFAF3 NRXN1 PCDHGB2 POLE4 RAD1 SEC24D STAB1 SYT14

Column: mmc3.xlsx-WGCNA-DNAH5
Genes (14): ADCY10 APEH BBS12 CCDC88A LARP7 LMBRD2 LPGAT1 MIS18BP1 PCDHGB3 POLR2D SLC14A1 SUCLG1 TERF2IP TRAT1

Column: mmc3.xlsx-WGCNA-ANKH
Genes (14): ARHGEF4 ARK2C ASCL5 CD96 CMC2 EFEMP1 INTS7 MAD2L1 MON1A NUP155 PCDHGA6 POLE2 SH3D19 TMSB10

Column: mmc3.xlsx-WGCNA-GOLPH3
Genes (14): AKAP5 CCDC85A CCNA2 DDX60 HYAL3 KCMF1 PCDHGA7 PPP2R5A RFLNB SERPINB5 TNNT2 TTC33 ZBED2 ZEB2

Column: mmc3.xlsx-WGCNA-RANBP3L
Genes (14): CEP128 CEP68 NEK1 PCDHGA8 PLCXD2 PLK4 PRKAA1 SCN9A SERPINB3 SPATA45 SYT2 TAX1BP3 TGOLN2 TUSC2

Column: mmc3.xlsx-WGCNA-C5orf34
Genes (14): BTLA CYB561D2 EMC6 MEIS1 MFAP3L MISP NOCT PCDHGB5 PPFIA4 PPP4R3A RIMOC1 STK39 USP39 VASH2

Column: mmc3.xlsx-WGCNA-DHX29
Genes (14): APLF CD200R1 CDKN2AIP FBXO38 FMOD GNA15 ITGAE IVD MRPL35 NOSTRIN RNF150 SMYD2 TMEM115 TMEM267

Column: mmc3.xlsx-WGCNA-PLPP1
Genes (14): ANTXR1 CSNK1A1 FBN3 IRF2 MANF MARK1 MED11 MND1 PAIP1 SEMA4C SLC25A12 VPS18 ZC3H11A ZNF80

Column: mmc3.xlsx-WGCNA-ELOVL7
Genes (14): ANXA4 COX5B DERL2 DUSP10 HMGB2 HOXD9 MIER3 NDST1 PLA2G4F REN S1PR5 TEX264 TIGIT TLR3

Column: mmc3.xlsx-WGCNA-SLC30A5
Genes (14): CD207 CD80 COA5 DISP1 EXOC3 KIF2A KISS1 MFAP3 NEIL3 PALM3 PJVK RRP9 SQOR TXNDC17

Column: mmc3.xlsx-WGCNA-MCCC2
Genes (14): ABHD14B BRD9 CALCRL CAPN2 CENPU ERBIN HCLS1 LARP1 MDM4 MED31 MNS1 OR7C1 UNC50 VAX2

Column: mmc3.xlsx-WGCNA-TMEM171
Genes (14): CD86 CFAP96 CTDNEP1 DEGS1 DNAJC21 LARP6 LRRN2 MPHOSPH10 MRPL30 OR7A5 PWWP2A PXK SPEG TNPO1

Column: mmc3.xlsx-WGCNA-HMGCR
Genes (14): CASP14 CDK18 CEP72 CNIH3 CPEB4 CYP26B1 FCHO2 FURIN PARP9 POLR2A PTPRG SLC4A3 SNX18 TXNDC9

Column: mmc3.xlsx-WGCNA-CERT1
Genes (14): ACTG2 AP1S3 DTNBP1 EPHX3 GFM2 IL6ST LEFTY1 LONRF2 PARP15 PRC1 RAB29 RYBP SENP3 TRIP13

Column: mmc3.xlsx-WGCNA-SV2C
Genes (14): CCP110 COL4A3 DMKN HOMER1 IPO11 ITPKB PARP14 PDCL3 PM20D1 RANGRF SENP7 SLC12A7 TACR1 ZSCAN23

Column: mmc3.xlsx-WGCNA-IQGAP2
Genes (14): B3GNT7 BLTP3A CBLB LRRTM1 PALB2 PLSCR1 RCOR3 RPL26 RPL31 TENT2 TERT TRIM23 UPK1A WNT9A

Column: mmc3.xlsx-WGCNA-SCAMP1
Genes (14): ACP7 ARL4C BATF3 BRPF3 C2orf76 CP DZIP3 IBA57 RABEP2 SHMT1 SRD5A1 TCF7L1 TRAPPC13 ZFYVE16

Column: mmc3.xlsx-WGCNA-SERINC5
Genes (14): ACKR3 ATOH8 ATP6V0D1 CLASP1 DROSHA FOXO3B GPR171 MSH3 NCCRP1 RNF8 RPS6KC1 SGTB SLC41A3 TAF5L

Column: mmc3.xlsx-WGCNA-TMEM167A
Genes (14): ARSK BICRAL CYP2S1 ESPNL FANCA GALNT2 KLF15 MBLAC2 NIFK P2RY14 REEP1 USH2A VMA12 WDR70

Column: mmc3.xlsx-WGCNA-FAM172A
Genes (14): B3GNT8 CAST CHCHD6 COG2 ESRRG GHR KLHL30 LYSMD3 NXN P2RY13 PPP2R5D RPIA SUPT6H TSN

Column: mmc3.xlsx-WGCNA-SLCO4C1
Genes (14): AGT ASB1 CXCL17 ESM1 LNPEP MMADHC MYO1C P2RY12 POLH RPL23A SKIC3 STARD7 TPRA1 ZC3H11B

Column: mmc3.xlsx-WGCNA-NUDT12
Genes (14): CAPN9 CEACAM1 CIAO1 CNTN6 DHX8 KIF1C MCIDAS NFKBIE PJA2 PODXL2 PPIP5K2 PYCR2 RAP2B TANC1

Column: mmc3.xlsx-WGCNA-FBXL17
Genes (14): ACBD3 C1orf198 CNOT11 DEPDC1B GIPR KCTD11 LMCD1 LSM12 MAN2A1 PSMD14 PTX3 SEC61A1 SLC25A46 ZNF451

Column: mmc3.xlsx-WGCNA-KCNN2
Genes (14): CGB7 COMMD10 FLOT2 KAT7 LXN PHF3 PSEN2 RNF149 RNF180 RPN1 SSB THUMPD3 TSNAX WDR36

Column: mmc3.xlsx-WGCNA-PGGT1B
Genes (14): CCDC112 CENPK CIDEC COPG1 CRLF3 DISC1 FHL2 IL12A METTL5 NACA2 NTF4 PHIP RAB4A SEC24A

Column: mmc3.xlsx-WGCNA-DMXL1
Genes (14): ATAD5 ATP5PD CCNB1 ECRG4 ERVV-1 FEM1C FOXO3 HAT1 HMCES KCNK1 PLD1 PURA SLC6A1 TTC13

Column: mmc3.xlsx-WGCNA-HSD17B4
Genes (14): CDC40 CENPH GNB4 HARS2 RAPGEF4 SEC14L1 SIPA1L2 SLC35F3 SLC5A7 SLC6A6 SRFBP1 SRPRB TEFM ZSCAN4

Column: mmc3.xlsx-WGCNA-SAR1B
Genes (14): CFAP221 CSNK1G3 GRIP2 HDAC3 IRF2BP2 LAMP3 MMD OLA1 PDE8B RPL17 SLC4A11 SLC60A2 TARBP1 WDR49

Column: mmc3.xlsx-WGCNA-SPOCK1
Genes (14): CIRSR CLINT1 DHFR FGD5 GLI2 GNG4 KLHL6 LYRM7 NDUFS7 PAK5 RNFT1 SKIL TBC1D32 TOMM20

Column: mmc3.xlsx-WGCNA-SLC23A1
Genes (14): APC2 ATP5MC3 BAIAP2 FLRT3 FNDC3B GPR137B IGF2BP2 KIF3A LIMS2 MED23 RBM34 SH3BP5 TMEM232 UBLCP1

Column: mmc3.xlsx-WGCNA-PCDH1
Genes (14): B3GNT5 BCLAF1 BPIFB1 C5orf24 EAF1 ERO1B GPR17 GRAMD2B MTX2 RTP4 SPMIP3 TYMS UBTD2 UQCR11

Column: mmc3.xlsx-WGCNA-YIPF5
Genes (14): AP2M1 ARHGAP40 BCL6 CATSPERE EDARADD GALNT15 INSR LMNB1 NUP35 RBBP8 SMAD5 THSD7B TSPAN17 UTRN

Column: mmc3.xlsx-WGCNA-PRELID2
Genes (14): ALG3 ASNSD1 C18orf54 COX20 GP5 GRPEL2 LEMD2 LGALS8 LRP1B PET100 PI3 SHPRH SLC22A4 TGFBR2

Column: mmc3.xlsx-WGCNA-ADRB2
Genes (14): CHRM3 DLEC1 DNAH7 DRC8 G3BP1 KIF20A MOB3A NRROS PACSIN1 PSMD2 QTMAN SASH1 SLPI TMEM205

Column: mmc3.xlsx-WGCNA-TIGD6
Genes (14): CDC25C GEMIN5 GNG7 MRPL44 RND3 SCAF8 SCCPDH SCN11A SULT1B1 VPS8 WDR64 WFDC2 ZNF20 ZNF76

Column: mmc3.xlsx-WGCNA-ATP10B
Genes (14): ARID1B ARMC12 CACNB4 CDH22 IL1RAP JCHAIN MFF MYRIP PANK3 SDCCAG8 SH3RF2 TLE5 ZNF496 ZNF709

Column: mmc3.xlsx-WGCNA-WWC1
Genes (14): AKT3 CXCL5 CYFIP2 CYP24A1 FBXW11 FRS3 HMG20B NCBP2AS2 PDE6D RPRM SMIM7 SS18L2 SYNJ2 ZNF692

Column: mmc3.xlsx-WGCNA-ERGIC1
Genes (14): CLEC3B EIF4E2 EREG GALNT13 LMLN MPND NUP153 PEX6 PSENEN PTTG1 TMEM18 TULP4 VGLL1 ZBTB18

Column: mmc3.xlsx-WGCNA-GMPR
Genes (13): ALLC CXCL9 DESI2 HCST HMMR IGF2R KDM1B LARS2 PER2 RAB23 RBMS1 SLC25A23 ZNF721

Column: mmc3.xlsx-WGCNA-BAK1
Genes (13): ALS2CL ATP6V1C2 CXCL10 FIGN GPR108 IFT54 MRS2 OR2C3 OSTM1 POLR2I RNASET2 SPDL1 TMEM129

Column: mmc3.xlsx-WGCNA-SPDEF
Genes (13): AFDN C19orf33 CSRNP3 CXCL13 E2F6 HAUS3 HBS1L HDAC4 SFXN1 TMIE TRIM58 ZNF121 ZNF322

Column: mmc3.xlsx-WGCNA-BTBD9
Genes (13): COPS9 DCUN1D4 LPIN1 OR2W3 PTH1R RABAC1 RASGEF1B SCN7A TAB2 THOC3 ZFAND2A ZNF184 ZNF443

Column: mmc3.xlsx-WGCNA-C6orf132
Genes (13): AASDH CHN2 CYBRD1 DDX1 GEMIN7 GPRIN1 OR2T8 PEPD PLAC8 PPIL4 SCAND3 SMARCC1 SNED1

Column: mmc3.xlsx-WGCNA-GNMT
Genes (13): CENPC DCPH1 DEF6 DLX1 FARP2 GPAT3 KIF13A PGBD2 PLD3 TTC32 UCN2 ZC3H4 ZNF736

Column: mmc3.xlsx-WGCNA-ENPP4
Genes (13): BRAT1 COL7A1 DLX2 E2F3 ETFB GPRIN3 ITPR1 LAPTM4A PHLDB3 SH3YL1 TEAD3 UBA6 ZNF107

Column: mmc3.xlsx-WGCNA-ENPP5
Genes (13): AP5Z1 ARL8B DAPP1 ERV3-1 FAM228B KCTD20 MAP3K20 PKD2 SIX5 SNTG2 SOX4 TRAPPC2B UBA7

Column: mmc3.xlsx-WGCNA-LRRC1
Genes (13): BAZ1B CDC5L CSNK2A1 DAGLB GNAI2 GPR155 LEF1 OR2B6 PFN4 SLC1A5 SRGAP3 TBCK TPO

Column: mmc3.xlsx-WGCNA-PRIM2
Genes (13): CENPQ CHN1 DNAJC27 GTF2I HSD17B14 INTS15 MCUB MKKS PXDN SEMA3B SETD5 USP53 ZNF165

Column: mmc3.xlsx-WGCNA-SLC17A5
Genes (13): DAXX ELF2 EMC3 HADHB KIAA1586 NFE2L2 NUCB1 PET117 RBM15B RNF144A RP9 TMEM120A TNIP3

Column: mmc3.xlsx-WGCNA-PGM3
Genes (13): ADGRF3 BRK1 FKBP7 GAB1 HERPUD2 HMGA1 ID2 IL15 PCLO PPM1M SMAP1 SMIM26 TRPM4

Column: mmc3.xlsx-WGCNA-RWDD2A
Genes (13): AKAP9 EPS8L1 FRZB GRHL1 GYPE LRFN2 OTOF OTUD4 RNGTT RPL32 SEMA3G TAF4 VPS41

Column: mmc3.xlsx-WGCNA-PM20D2
Genes (13): HELZ2 IQSEC1 MANEA MCM8 PEX1 PGC PRMT9 SLC35F6 TKT TMEM154 TRIB2 URGCP ZNF804A

Column: mmc3.xlsx-WGCNA-UBE2J1
Genes (13): ACSS1 ASCC3 CHCHD4 DBNL LMTK2 LRATD1 MAPRE3 OPRL1 STX19 TFPI TLR2 TRIM2 XPO5

Column: mmc3.xlsx-WGCNA-UFL1
Genes (13): AKAP19 DDX56 DDX60L GRIA2 HDAC2 MCM3 NBAS PYGB RIOX2 SCAF4 SLC5A6 TRRAP XPC

Column: mmc3.xlsx-WGCNA-FBXL4
Genes (13): C22orf39 FAM135A IFT172 IL7R INPP1 KCNS3 LSM3 NUS1 RBL1 TMEM45A WWC2 ZKSCAN1 ZMIZ2

Column: mmc3.xlsx-WGCNA-CRYBG1
Genes (13): ASF1A CAVIN2 FAM194C FASTKD4 PI4KA SDC1 SH3BGRL2 SLC1A3 SLC25A4 SUPT7L TAF6 TFG TXNRD2

Column: mmc3.xlsx-WGCNA-CD164
Genes (13): ALCAM ASL CCDC127 CFAP65 COMT FYB1 HSCB MKLN1 PPP1CB RBSN TTK UBXN2A VTA1

Column: mmc3.xlsx-WGCNA-CDK19
Genes (13): CD200 CLPTM1L CNOT4 DAB2 DES LATS1 MTFP1 NSUN5 SLC35A1 SPDYA SPECC1L TP53I3 UBE2E1

Column: mmc3.xlsx-WGCNA-AMD1
Genes (13): ATP6V1A CDK14 CIB4 CREB3L2 EPHA4 FAM20C NDUFS6 PTGER4 RBFOX2 RPL15 SESN1 TOGARAM2 TOM1

Column: mmc3.xlsx-WGCNA-NT5DC1
Genes (13): ALK ARHGAP31 CFAP90 CYB5R3 CYP51A1 DCBLD1 FARSB GZMK KCNK3 KIAA1549 MYH9 OXSM SNX13

Column: mmc3.xlsx-WGCNA-MAP7
Genes (13): ABHD1 CAPN14 CMC1 CPSF4 DTX3L GZMA HIPK2 KCNE4 SP4 TCF20 TPD52L1 TTC38 ZNF622

Column: mmc3.xlsx-WGCNA-ARFGEF3
Genes (13): ANKRD55 AP4M1 BEX2 CCDC126 CCDC152 CENPW DYNC1LI1 IRS1 KDM7A PLXNB2 SLC49A4 TCF23 TSLIG3A

Column: mmc3.xlsx-WGCNA-RADIL
Genes (13): BRAF CALU COL4A4 GAPT MSL3 MTFR2 NDUFAF7 PARP8 SEMA5B SLC30A3 TCEAL9 TRANK1 ZNRF2

Column: mmc3.xlsx-WGCNA-KDELR2
Genes (13): AGK CD180 FANCB GSTK1 GTF3C2 HACD2 IL20RA MT-ATP8 MTREX PID1 SLC25A38 SRSF7 ZNF680

Column: mmc3.xlsx-WGCNA-MIOS
Genes (12): ARHGEF33 CCDC28A F2RL2 MAP3K1 NMUR1 NRBP1 PIGA RPSA TCAF1 UMPS ZNF138 ZNF212

Column: mmc3.xlsx-WGCNA-NPY
Genes (12): ABCB8 CDKL4 EFHD1 FNDC4 HEG1 KMT2C RPL14 S100Z SCML2 ULBP2 ZNF92 ZSWIM6

Column: mmc3.xlsx-WGCNA-STARD3NL
Genes (12): FASTK MCTP1 PAXIP1 POLA1 PTCD2 SLC12A8 SLC25A40 SPATA31H1 THUMPD2 TRAK1 TWIST2 ULBP1

Column: mmc3.xlsx-WGCNA-CCM2
Genes (12): AGAP3 ANKRD31 CHL1 ERI1 FBXO5 GK GTPBP10 PKDCC PLXND1 RBKS ST8SIA4 ZNF445

Column: mmc3.xlsx-WGCNA-COBL
Genes (12): ANKIB1 CNOT7 FYCO1 IRF1 POLK PPP1R3B SLC3A1 SLC6A11 SNX9 TCEAL4 TMEM108 TRMT61B

Column: mmc3.xlsx-WGCNA-CROT
Genes (12): FNDC1 HRH1 JMY KIF9 LBH PCCB SRBD1 TCEAL3 TCF7 TNKS VPS37A VPS50

Column: mmc3.xlsx-WGCNA-STEAP4
Genes (12): CAPN13 CASD1 CCAR2 CCDC51 LDOC1 MCFD2 MTMR9 MTX3 SLC22A3 SLC35G2 TIFAB TIMP4

Column: mmc3.xlsx-WGCNA-STEAP1
Genes (11): CAND2 CD14 CLHC1 DZIP1L ERLIN2 GALNT14 NUDT18 POT1 PRKN SSBP2 TMA7

Column: mmc3.xlsx-WGCNA-STEAP2
Genes (11): BAG4 CSF1R EHD3 FANCL FBLN2 FOXK1 IMPDH2 PIK3CB R3HCC1 TMEM161B ZNF800

Column: mmc3.xlsx-WGCNA-PEG10
Genes (11): CCZ1 CD74 COPB2 KIAA0825 PCMTD1 PEX13 RAB11FIP1 RAD54L2 TMEM209 TMEM43 XDH

Column: mmc3.xlsx-WGCNA-BHLHA15
Genes (11): CCZ1B CYP7B1 DEMA1 ERAP1 HAVCR2 KAT6A MTPN QPCT RBP1 RPL29 SATB1

Column: mmc3.xlsx-WGCNA-FAM200A
Genes (11): CHD1 CYP1B1 HLTF IFT56 ITK NISCH TMEM64 UMAD1 WDPCP ZNF385D ZNF704

Column: mmc3.xlsx-WGCNA-CNPY4
Genes (11): DHX57 EPHB6 FER IGF2BP3 IGSF10 IL12B LGALSL PDP1 RARB UQCC5 VPS13B

Column: mmc3.xlsx-WGCNA-SMO
Genes (11): DCP2 DOCK2 FZD6 GMPS HOXA11 LMBR1 LRRC3B SLC1A4 SMARCA2 SPCS1 TMEM178A

Column: mmc3.xlsx-WGCNA-TMEM178B
Genes (11): DENND4C GPR160 HOXA13 LCP2 LRP12 MTA3 RAB1A RBMS3 RFT1 UBE3C YTHDC2

Column: mmc3.xlsx-WGCNA-DNAJB6
Genes (11): ACER2 CHRD ETAA1 EVX1 OSBPL10 OXR1 PDHB SIL1 SORBS3 STK10 THADA

Column: mmc3.xlsx-WGCNA-FBXO25
Genes (11): ADAM9 ANLN C1GALT1C1L CNOT10 CXXC5 EFR3A HK3 PCBP1 RGP1 THOC7 TPRG1

Column: mmc3.xlsx-WGCNA-REEP4
Genes (11): CD83 CRTAP DYNC2LI1 EPDR1 FBXO45 PSMD6 PTAR1 SLC35A4 THAP1 TIA1 TSNARE1

Column: mmc3.xlsx-WGCNA-PEBP4
Genes (11): IK KIF27 MAGI1 PCYOX1 POMK PPIA PPM1B RIPOR2 STK32B SUSD5 ZFP41

Column: mmc3.xlsx-WGCNA-NKX3-1
Genes (11): ATP6V1B1 BTN3A2 CAMKMT CHMP2B ERVMER34-1 FBXL2 IPPK RB1CC1 SBDS ZMAT2 ZNF696

Column: mmc3.xlsx-WGCNA-CHRNA2
Genes (11): BTN2A2 CMSS1 GALNT17 SCFD2 SIX2 STAC TCEA1 TNIP1 TOP1MT ZNF484 ZNF638

Column: mmc3.xlsx-WGCNA-PLPP5
Genes (11): ATOX1 ATP6V1E2 BTN3A1 FBXO41 ITGA9 KDR LYPLA1 NINJ1 NIT2 RFC2 RHPN1

Column: mmc3.xlsx-WGCNA-C8orf34
Genes (11): BNIP1 BTN3A3 ERCC6L2 PAICS POM121C PPP1R21 SLC4A5 TMEM68 TOMM70 XYLB ZC3H3

Column: mmc3.xlsx-WGCNA-TP53INP1
Genes (11): ASB3 CLTB HIP1 HLA-F INO80B PARP10 SCN5A SRP72 TGS1 TRMT10C ZNF510

Column: mmc3.xlsx-WGCNA-LAPTM4B
Genes (11): HLA-DQA1 MROH1 NOA1 PSME4 RPL24 SEMA3C TSTD2 UBXN2B WBP1 ZBTB47 ZKSCAN8

Column: mmc3.xlsx-WGCNA-GRHL2
Genes (11): BOP1 CIMIP6 DBF4 HLA-DQB1 IGFBP7 MRPL53 PHLDB2 SDCBP STX17 ZKSCAN3 ZNF662

Column: mmc3.xlsx-WGCNA-FAM83A
Genes (11): ABHD10 CCDC142 EML6 FKTN GASK1A GJC3 HLA-DOA SOWAHB UQCC2 VPS28 YTHDF3

Column: mmc3.xlsx-WGCNA-PLPP6
Genes (11): ARHGAP24 ARMC1 AZGP1 C3orf52 RTN4 SLC26A8 SMIM29 TMEM158 TONSL TTC31 ZNF462

Column: mmc3.xlsx-WGCNA-RLN2
Genes (11): ATG3 DQX1 ILRUN KLHL8 LTF MCM7 MTFR1 PNPLA1 SNX30 UGP2 ZFTRAF1

Column: mmc3.xlsx-WGCNA-RLN1
Genes (11): ADHFE1 C3orf18 ETV7 FBXW2 GPC2 MAPK14 NUDT9 PELI1 PPP1R16A RETSAT TIMMDC1

Column: mmc3.xlsx-WGCNA-PIGO
Genes (11): C1D COX17 DOCK3 ELMOD3 EMCN HILPDA MTCH1 NUP214 RAB44 RECQL4 VCPIP1

Column: mmc3.xlsx-WGCNA-CA9
Genes (11): ARFGEF1 FBXO48 FGD2 GPR62 LRRC14 MEST NDUFB4 SETX SH2D6 SLC9B2 TFEB

Column: mmc3.xlsx-WGCNA-C9orf85
Genes (11): ARHGAP39 BRD3 BYSL CFI FAM162A GNL3 KLRG2 MAT2A NCOA2 PROKR1 TREML1

Column: mmc3.xlsx-WGCNA-CARNMT1
Genes (11): ALPK1 C2orf42 CAMSAP1 CASP2 GLT8D1 PTCD3 SEC22A TRAM1 TREM2 TRERF1 ZNF517

Column: mmc3.xlsx-WGCNA-RASEF
Genes (11): ADD2 CACNA2D3 CHMP3 CLGN EZH2 STAU2 TASOR2 TREML2 UBR2 WASHC1 ZXDC

Column: mmc3.xlsx-WGCNA-SLC28A3
Genes (11): CNBP FOXD4 IL17RD LRBA PEX39 PLGLB1 SFXN5 TREM1 UBE2W UPF2 ZNF425

Column: mmc3.xlsx-WGCNA-NAA35
Genes (11): ACOX2 C2orf81 CAAP1 CNPY3 MRPL3 MSRB2 RGPD2 RHAG RHEB VEGFC ZC2HC1A

Column: mmc3.xlsx-WGCNA-GOLM1
Genes (11): ANAPC13 CCDC110 CGAS ERCC6 FAM107A IMPA1 KLHDC3 PLAA SEMA4F XRCC2 ZNF514

Column: mmc3.xlsx-WGCNA-TUT7
Genes (11): CCT5 CEP15 FAHD2A HK2 JMJD1C MNX1 MRPS22 PRDM1 RRP36 TESK1 ZFAND1

Column: mmc3.xlsx-WGCNA-AUH
Genes (11): ANKRD36C CDH6 GBA2 GCFC2 KLC4 NCAPG2 PFN2 PRICKLE2 SCML4 SNX16 TET1

Column: mmc3.xlsx-WGCNA-NANS
Genes (11): ADAMTS9 AMACR CALHM6 CPNE3 GPAT2 LRRTM4 MRPL2 RNF38 SEC24C TDRP TSC22D2

Column: mmc3.xlsx-WGCNA-CORO2A
Genes (11): ANKRD23 CARD6 CTNNA2 DNPH1 EIF2A FBXO10 LCOR OSGIN2 SAMD3 SLC7A2 TAFA1

Column: mmc3.xlsx-WGCNA-ALG2
Genes (11): ANKRD36 CSGALNACT1 DNAH6 EOGT EXOSC1 GNAQ NBN NIM1K SELENOT VNN2 ZNF318

Column: mmc3.xlsx-WGCNA-ERP44
Genes (11): ANKRD36B CDCA2 CDK20 ENTPD7 GGCX MITF MRPS30 SIAH2 SLC18B1 TRIQK YIPF3

Column: mmc3.xlsx-WGCNA-C9orf152
Genes (11): C2orf92 CUTC EPHX2 GXYLT2 MED12L MRPS18A PLK2 SPIN1 TNFAIP3 VIRMA ZNF2

Column: mmc3.xlsx-WGCNA-TMEM268
Genes (11): ADAMTS6 DPY19L4 ESCO2 MITD1 NT5C2 PDCD10 PROM2 ROBO2 SLC35B2 STX11 TGFBR1

Column: mmc3.xlsx-WGCNA-ASTN2
Genes (11): ASTL EYS LYG2 NLN PBK PLEKHF2 ROBO1 RPL22L1 SLC44A1 SLK ZC3H12D

Column: mmc3.xlsx-WGCNA-SEC16A
Genes (11): CADM2 CCDC170 COL19A1 EIF3A GINS4 LYG1 MARVELD2 MRPL47 MTDH TMEM127 TMEM38B

Column: mmc3.xlsx-WGCNA-LRRC26
Genes (11): HDHD3 IPCEF1 MCM4 MGAT4A NDUFB5 REV1 SENP6 STK3 VGLL3 ZNF366 ZRANB1

Column: mmc3.xlsx-WGCNA-IDI1
Genes (11): ANKRD46 ARHGEF28 CHST10 DOP1A EPHA3 FUOM FXR1 GGH POMT1 TAGAP TSGA10

Column: mmc3.xlsx-WGCNA-PFKP
Genes (11): CA2 CARD11 CYB5R4 DCBLD2 DNAJC19 EIF5B F2RL1 GTF3C5 NUP98 RRM2B TBC1D8

Column: mmc3.xlsx-WGCNA-RAB18
Genes (11): AKIP1 AZIN1 DVL3 FILIP1L GPNMB GPR45 MEF2C POP1 RFX8 WDR5 ZNF292

Column: mmc3.xlsx-WGCNA-KIF5B
Genes (11): ABI3BP ANKRD6 ATP6V1C1 CREB5 EEF1AKMT4 FBXO43 NCK2 SBF2 SLC67A2 TRIM36 UBAC1

Column: mmc3.xlsx-WGCNA-MSMB
Genes (11): CCDC80 CD8B2 CPVL CSNK2A3 ENTR1 MAP3K13 MDN1 NUDCD1 PPIC TMEM182 YWHAZ

Column: mmc3.xlsx-WGCNA-NPY4R
Genes (11): AOAH BOC C5orf15 CTHRC1 DIPK1B EIF4A2 GPR63 HPS5 ST6GAL2 UTP23 UXS1

Column: mmc3.xlsx-WGCNA-ANK3
Genes (11): DSCC1 EHF GPR141 PPP1R2 RAD21 RGPD3 SULT1C4 TRAF2 USP45 VDAC1 ZDHHC23

Column: mmc3.xlsx-WGCNA-SLC25A16
Genes (11): HACE1 HSPA9 LIMS1 LSAMP NME8 PAXX PIGX SULT1C2 TAF2 TRIM44 ZHX2

Column: mmc3.xlsx-WGCNA-SFTPA2
Genes (11): ACOXL ARMC2 IGSF11 MYO1G NCBP2 NPDC1 NPHP1 NUP160 PSD2 TBC1D31 ZHX1

Column: mmc3.xlsx-WGCNA-TMEM254
Genes (11): ABCA13 ANAPC2 ATAD2 CTNND1 FAM91A1 FBLN7 FCHSD1 LRCH3 POPDC2 RGPD8 SMPD2

Column: mmc3.xlsx-WGCNA-GLUD1
Genes (11): ADCY5 AIP AK9 ARAP3 EXD3 IKZF1 IL36RN RNF139 RPL35A ZNF623 ZNG1B

Column: mmc3.xlsx-WGCNA-SHLD2
Genes (11): CDC37L1 FOXD4L1 IL1RN MYLK NCF1 NOXA1 PCDH12 PPFIA1 REV3L SLBP WASHC5

Column: mmc3.xlsx-WGCNA-CPEB3
Genes (11): CCL24 CDKN2A CEP85L FAM168A MGLL PAX8 PNPLA7 RABL2A SPRY4 TOPORS ZFYVE28

Column: mmc3.xlsx-WGCNA-IDE
Genes (11): DBI DCAF12 FAM193A FANCG FGL2 INSIG2 MCM9 RNF169 RUVBL1 STK32A ZMYND19

Column: mmc3.xlsx-WGCNA-TM9SF3
Genes (11): ADD1 AFAP1L1 ARHGEF39 ARRDC1 CD36 EMSY EPB41L5 IL11RA RAB6B RNF217 SCTR

Column: mmc3.xlsx-WGCNA-SFXN2
Genes (11): AMOTL2 GLIPR2 INHBB PPARGC1B RALB RGS12 RSF1 SAMD9 SF3B5 TMEM8B ZMYND11

Column: mmc3.xlsx-WGCNA-NHLRC2
Genes (11): CEP295 DCAF10 EPHB1 GPX3 IWS1 MELK PHF10 PRPF18 SAMD9L TMEM128 WDR33

Column: mmc3.xlsx-WGCNA-ADRB1
Genes (11): AMMECR1L CHLSN ENTREP1 EVC GRIA1 ISCA1 KY NPAT PRRT4 TRDMT1 UGGT1

Column: mmc3.xlsx-WGCNA-CCDC186
Genes (11): ABI1 ADAM19 CRMP1 HS6ST1 IRF5 KLF9 MRAS PLEKHB2 PSMG3 SIK2 SPTLC1

Column: mmc3.xlsx-WGCNA-SHTN1
Genes (11): CCDC74A CEP70 EBF1 NUDT1 OCIAD2 POTEF SLC71A2 TMC1 TMEM140 UBE4A WAC

Column: mmc3.xlsx-WGCNA-ATE1
Genes (11): ADRA1B ARHGAP12 C9orf40 CCDC74B CCNT2 CLEC5A KMT2A SRD5A3 TMEM245 TRPC1 WIPI2

Column: mmc3.xlsx-WGCNA-IKZF5
Genes (11): BCL9L CCNJL GIMAP8 ICA1 ITGB1 LYPD6 PCOLCE2 PRUNE2 PTBP3 TUBA3E UTP3

Column: mmc3.xlsx-WGCNA-PAOX
Genes (11): ARHGEF12 ARL5A CHST2 CKS2 CUL2 GIMAP7 GRSF1 HYCC1 MEGF9 NEURL1B PTPN18

Column: mmc3.xlsx-WGCNA-SLC22A18AS
Genes (11): CDON DIRAS2 FAF2 GIMAP4 GPD2 GTF3C4 KBTBD2 MRPL1 PLSCR4 POTEI PPP3CB

Column: mmc3.xlsx-WGCNA-TRIM68
Genes (11): ACVR1C BARX1 BBS9 CFC1 COMTD1 CPA3 FRAS1 GIMAP6 NHLRC1 TIRAP USP6NL

Column: mmc3.xlsx-WGCNA-OR51E2
Genes (11): ARHGAP32 ARL5B CCDC148 CCSER2 CDK13 ENOPH1 FANCC GIMAP2 MBOAT1 POTEJ WWTR1

Column: mmc3.xlsx-WGCNA-COPB1
Genes (11): C6orf62 COPS4 DPP4 FAM168B GIMAP1 IPMK KCNAB1 LIPA PRDM10 STK17A ZNF367

Column: mmc3.xlsx-WGCNA-PDE3B
Genes (11): BTN2A1 COQ2 CTSV GIMAP5 IFIH1 IFIT5 KDM5A POLD2 POTEE RARRES1 UBE2D1

Column: mmc3.xlsx-WGCNA-NUCB2
Genes (11): BTN1A1 COBLL1 IQCJ-SCHIP1 MSR1 PYURF SMC2 TFAM TUBA3D WNK1 YKT6 ZFYVE27

Column: mmc3.xlsx-WGCNA-USH1C
Genes (11): BBS5 CDK5RAP2 DOK2 FBXL14 LYPD1 PSORS1C1 PYROXD2 REEP3 SCHIP1 TMED4 UNC5C

Column: mmc3.xlsx-WGCNA-HSD17B12
Genes (11): CHD4 KLHL23 NCKAP5 PDLIM2 PPM1L QSOX2 RAP1GDS1 SIRT1 SLC25A28 TULP1 ZNF727

Column: mmc3.xlsx-WGCNA-PTPRJ
Genes (11): CHUK CPNE5 DDX21 GAD1 ING4 LAMTOR3 MGAT5 PROSER2 SLITRK3 TNFRSF10C ZNF273

Column: mmc3.xlsx-WGCNA-FOLH1
Genes (11): ADAM28 GORASP2 GUSB LZTS2 MCM10 MDGA1 MECOM NFKB1 WAPL ZNF384 ZRANB3

Column: mmc3.xlsx-WGCNA-SLC43A1
Genes (11): ACBD7 ADAMDEC1 BCL7B DYNC1I2 GLO1 LPCAT3 LRRC34 LYPD6B POLL TNKS2 UBE2D3

Column: mmc3.xlsx-WGCNA-GLYATL1
Genes (11): ARL6IP6 CISD2 CLDN11 DNAH8 FBXW4 M6PR METAP1D NFKB2 NUGGC PDSS1 TBL2

Column: mmc3.xlsx-WGCNA-MS4A8
Genes (11): ATF7IP HOXD3 KCNJ3 KCNK5 MASTL PNOC PPA2 SHOC2 SMC3 TNIK VPS37D

Column: mmc3.xlsx-WGCNA-VPS37C
Genes (11): AIMP1 DNAJC30 HOXD4 HTRA4 MCMBP MOCS1 PKP4 RECQL TRUB1 ZMAT3 ZWINT

Column: mmc3.xlsx-WGCNA-SYT7
Genes (11): BUD23 DAPL1 FAM13C HADH HNRNPA3 IDO1 ITPR2 LRRC27 MCCC1 PDZD8 PRPH2

Column: mmc3.xlsx-WGCNA-SPTBN2
Genes (10): AMN1 C3orf70 CDK1 CLDN3 IDO2 RPL34 RPL7L1 SIRT3 SPRN WDSUB1

Column: mmc3.xlsx-WGCNA-LRFN4
Genes (11): ANK1 ARID2 B4GALNT4 CLDN4 CRIP3 IFT70A MOB2 OSTC SLC4A10 TMEM26 TMEM41A

Column: mmc3.xlsx-WGCNA-ALDH3B2
Genes (11): CABCOCO1 CAPN11 CASP6 DIP2B ETV5 GCG IPO7 LYN METTL27 RBM45 SIGIRR

Column: mmc3.xlsx-WGCNA-SHANK2
Genes (11): ARID5B DGKG DNAJC5B FSIP2 GAR1 GCA LRRC56 PIK3C2A RCC1L SLC29A1 SP1

Column: mmc3.xlsx-WGCNA-GDPD5
Genes (11): ANKAR HSP90AB1 LY96 MASP1 NDST3 PRMT3 PRR13 RASSF7 RSBN1L RTKN2 SLC38A11

Column: mmc3.xlsx-WGCNA-AQP11
Genes (11): ATOH7 BAIAP2L1 CBX5 CYP39A1 EPS8L2 IL7 LIN7C OSGEPL1 P3H2 PGRMC2 TTC21B

Column: mmc3.xlsx-WGCNA-TMEM135
Genes (11): B3GALT1 FABP4 LRRC20 MB21D2 METTL15 MYL6B NDUFC1 ORMDL1 PDAP1 PLA2G7 TMEM80

Column: mmc3.xlsx-WGCNA-SLC35F2
Genes (11): ANKRD66 CAPRIN1 COPS6 DCSTAMP DNAJC9 GATD1 LRP2 MGST2 MYL6 PDE6B PMS1

Column: mmc3.xlsx-WGCNA-SC5D
Genes (11): ADRA2C CD2AP MBLAC1 MSTN MYO3B PDHX PNPLA2 POFUT4 SCOC SMARCC2 TMEM71

Column: mmc3.xlsx-WGCNA-KIRREL3
Genes (11): ACCS CRACR2B CYTL1 LAMTOR4 MMUT NEMP2 SLA SP5 VDAC2 ZBTB39 ZNF827

Column: mmc3.xlsx-WGCNA-NCAPD3
Genes (11): ARF5 CRY2 DDIT3 DOCK8 ERICH2 EVC2 LSM6 MYO6 NHEJ1 PPIF SLC67A1

Column: mmc3.xlsx-WGCNA-VPS26B
Genes (11): BMPR1A CD274 CPSF6 DCLK2 METTL8 NR1H3 SGCB SLC23A3 SND1 TBX18 TRIM3

Column: mmc3.xlsx-WGCNA-ACAD8
Genes (11): ABCB6 ATAD1 FHL5 GALNT4 HOXD8 PDCD1LG2 RPS3A RRP8 SPATA18 TSPAN33 ZFP91

Column: mmc3.xlsx-WGCNA-GLB1L2
Genes (11): ANKZF1 APAF1 EIF4G2 GATB GRIK2 HOXD1 PDGFRA RAB6A RIGI RNLS ZC3HC1

Column: mmc3.xlsx-WGCNA-B3GAT1
Genes (11): ANKS1B ASIC4 CCL19 GTF3C6 KIF11 KIT MISFA NARS2 PDE11A PPID ZC3HAV1L

Column: mmc3.xlsx-WGCNA-PARP11
Genes (11): ADGRL3 CCL21 CEP55 ELP4 FYN INHA OSBPL6 RDX TMA16 UBN2 UTP20

Column: mmc3.xlsx-WGCNA-ENO2
Genes (11): ADCK2 ART3 CD72 DLAT FAM184A FBXO36 HIPK3 HPF1 PGAM1 PRKRA TCP11L2
